Paper: PMC11317451
Gene lists read by software from the paper's tables and supplementary files (Rummagene). Names were converted to human gene symbols, whatever the organism studied; row order is not kept.

Column: 432_2024_5909_MOESM1_ESM.docx-1-Gene_symbol; 432_2024_5909_MOESM1_ESM.docx-2-Gene_symbol
Genes (14): TP63, LRFN2, DNAH11, MTMR3, VTI1A, HYKK, XXYLT1, DCBLD1, CHRNA3, BRCA2, BPTF, CHEK2, TERT, CLPTM1L
